Source: Rummagene, which extracts columns of genes from supplementary tables. Genes are given as human symbols even where the study used another organism, and not in the table's order.

Genes (719): ABCA8 ABHD2 ACADL ACBD6 ACER3 ACOT7 ACOX3 ADAM19 ADAM8 ADAMTS7 ADAMTSL2 ADCY5 ADCYAP1R1 ADGRD1 ADGRG2 AFF3 AHRR AKR1B10 AKR1B15 ALDH2 ALDH3B2 ALPK2 ALPK3 ALS2CL AMHR2 AMOT ANG ANGPTL2 ANKMY2 ANKRD6 ANKS4B ANTXR1 ANXA11 ANXA6 ANXA8 APBA1 APBB1 ARF6 ARHGAP23 ARHGEF10L ARHGEF4 ARHGEF6 ARSL ART4 ASZ1 ATP1A1 ATP2C2 ATP6V1G1 ATP7B ATP9A ATXN10 AZIN2 BACE2 BAIAP2 BAIAP2L1 BAMBI BARX1 BDKRB1 BDKRB2 BMP1 BSPRY C14orf132 C14orf39 C18orf32 C19orf12 C1QTNF1 C1QTNF12 C1orf198 CA12 CA14 CAB39L CACNG4 CADM1 CAMKK2 CAMSAP1 CAPN6 CASK CASP9 CAV2 CCDC3 CCDC69 CCDC80 CCDC92 CCNG2 CCNI CD200 CD40 CD69 CD99 CDH24 CDH3 CDO1 CDR2 CEBPD CENPVL3 CERCAM CFAP36 CFI CFL2 CGN CHAT CHD5 CHMP1B CITED4 CLDN4 CLEC1B CLIP4 CLU CMTM7 CNKSR3 COL11A1 COL15A1 COL18A1 COL5A1 COL6A2 COLEC12 COLGALT1 COMMD9 COPS8 CORO2A COX17 CPEB4 CPNE3 CPNE7 CRADD CRB2 CREB3L1 CSGALNACT1 CTHRC1 CTIF CTNNA1 CTNNBIP1 CTSB CTSH CTSV CUEDC1 CXCL14 CYB5A CYB5R1 CYFIP2 CYP26A1 CYP2R1 CYP4X1 DAD1 DAPK2 DAZAP2 DCBLD1 DCHS1 DECR1 DEFB1 DEPTOR DGKK DHRS7 DIP2C DIRAS3 DKK3 DLGAP3 DNAH10 DNAJB1 DNASE1L3 DNASE2 DOC2B DOCK9 DPEP1 DPYSL3 DRAM2 DRD2 DSE DTX4 DUOX1 DUSP12 DUSP4 DYNLT3 DZIP1 EEF1A2 EGR1 EID1 ELF1 EML1 ENTPD4 EPB41L5 EPHX1 ERAP1 ERP44 ERVH48-1 EVA1A EVI5L EXOC3L2 FAH FAM107B FAM110B FAM20C FAM241B FBLN1 FBRSL1 FBXL14 FBXO44 FCGRT FEZ1 FGF3 FGL2 FIG4 FKBP1B FLRT3 FLYWCH2 FMO1 FMO4 FMOD FOS FRY FRZB FSCN1 FSTL1 FYB2 FZD1 FZD8 GAA GABRA3 GADD45A GADD45B GADD45G GALNT10 GALNT11 GALNT12 GALNT18 GALNT5 GATA3 GATA5 GATA6 GFOD1 GGT5 GLCE GLRX GNG12 GNG2 GPC2 GPC3 GPC4 GPNMB GPR39 GPR61 GPRC5C GPRIN2 GPSM2 GPX7 GPX8 GRAMD2A GREB1L GREM1 GRHL2 GRHL3 GRID1 GRM5 GSN GSR GSTA1 GSTA2 GSTA3 GSTM3 GTF3A H2AC25 HACD4 HAND1 HCK HDLBP HEPH HERPUD2 HES4 HEXB HEY1 HMGCS2 HNF1B HOMER3 HOXA13 HOXB3 HRH1 HS6ST2 HSPA1A HSPB8 IBTK ID2 IDH2 IER2 IER3IP1 IER5L IFI6 IFIT1 IFT57 IGBP1 IGDCC3 IGFN1 IGSF8 IL10RA IL10RB IL13RA1 IL17RE INHBB INO80C IRF6 IRS1 ISL1 ITGA11 ITGB4 ITGB5 ITPKB JDP2 JPH2 KBTBD4 KCNK12 KCNQ2 KCNQ3 KDM1B KDM6B KHDRBS1 KIAA1549 KIF21B KIF26B KLC3 KLF2 KLRB1 KRT10 KRT222 KRT23 KRT8 LAP3 LEF1 LEPROTL1 LGALS3 LGR6 LHX1 LIMS1 LIMS2 LIN7A LIPG LLGL2 LMNA LMOD2 LONRF2 LPAR6 LPCAT2 LPL LRP2 LRRC1 LRRN4 LSAMP LTBR LYN MAGED1 MAL2 MALL MALSU1 MAP1LC3A MAP2K5 MAP6 MAPK13 MAPK4 MAPK8IP1 MAPKBP1 MAPRE3 MARK3 MBD2 MBNL2 MCF2L MDFIC ME1 MED12 MED13L MEGF6 MEST MFSD12 MICAL1 MICAL2 MID2 MINPP1 MLPH MORF4L2 MPZL1 MRAP2 MT1E MUC12 MYO5B N4BP2L1 NAA20 NAA38 NAAA NAALAD2 NAB1 NAF1 NALF1 NBL1 NCAM1 NCAM2 NCEH1 NCK2 NCOA4 NCS1 NEBL NECTIN2 NEK6 NENF NET1 NF2 NFKB1 NFKBIZ NHSL2 NHSL3 NID1 NIPAL2 NKAIN1 NKX1-2 NLGN4Y NME1-NME2 NMNAT2 NOG NOL4 NOS1AP NOX4 NPAS1 NSMF NTRK3 NUAK2 NXN NXPE3 OAF OAS3 OAT OBSL1 ODAM OGN OPTN OSMR OSR2 OSTM1 OTP OVOL1 OVOL2 P2RX4 PACS1 PALM PALM2AKAP2 PAMR1 PAPSS2 PAQR8 PARM1 PARVB PAWR PCP4 PDGFB PDLIM4 PDZD8 PEDS1-UBE2V1 PENK PERP PFDN1 PFKFB3 PFKP PGK1 PGM3 PHACTR1 PHACTR2 PIGC PIP5K1B PKDCC PKIG PKNOX2 PKP1 PLA2G12A PLA2G2A PLEK2 PLEKHA6 PLEKHA7 PLEKHG6 PLIN2 PLPP4 PMM1 PNLDC1 PODXL2 POLE4 PON3 PPARG PPP1R16B PPP1R21 PPP3CC PPP6R2 PRDM6 PRDX6 PRICKLE2 PRKACB PRKAG2 PRKCB PRKCD PRKD2 PRKG1 PRKX PROSER2 PRR36 PRRX2 PRSS35 PRTG PSMB1 PSPC1 PSTPIP2 PTGIS PTH2R PTK2B PTPN21 PTPRU PTRHD1 PXDC1 PYGM QPCT R3HCC1 RAB32 RABGAP1 RAD23B RANBP9 RASA3 RASSF4 RBBP8NL RBCK1 RBP7 RCAN1 RCAN3 RDX REPS1 RFTN1 RGL1 RGS13 RGS5 RGS9 RHOB RHOD RIN2 RNASE1 RNF103 RNF144A RNF182 RPIA RPL17 RPL37A RRAGB RRBP1 RUSC2 S100A11 S100A6 SCAND1 SCARA3 SCCPDH SEC24D SEC61B SELENOK SELENOP SERINC1 SERINC2 SERPIND1 SERPINE3 SETD7 SEZ6L SEZ6L2 SFT2D3 SGCG SH3BGRL2 SH3BP5 SH3GL3 SH3RF2 SH3TC1 SHB SHISA6 SHISAL2B SHROOM4 SHTN1 SIL1 SLC16A11 SLC22A23 SLC22A3 SLC25A24 SLC25A4 SLC26A11 SLC29A4 SLC2A8 SLC30A2 SLC34A2 SLC35C1 SLC38A11 SLC41A3 SLC44A4 SLC47A1 SLC6A20 SLC75A1 SLC7A2 SLCO2A1 SLCO2B1 SLIT3 SMAD6 SMARCD3 SMIM14 SMOC2 SNAI2 SNRPB2 SNX18 SNX3 SNX9 SOAT1 SOD3 SORBS3 SORT1 SOX13 SOX18 SOX5 SOX6 SP6 SPARC SPART SPATA31H1 SPEG SPINK1 SPMIP5 SPON1 SREK1IP1 SRPX SRSF5 SSX2IP ST14 ST3GAL1 ST3GAL5 ST3GAL6 ST6GALNAC5 ST6GALNAC6 STAT1 STEAP3 STK10 SUSD1 SVEP1 SVIL SYCE1L SYN2 SYNJ2 SYT13 SYTL5 TAX1BP1 TBC1D16 TBC1D9 TCEAL3 TCF7L1 TDRD7 TEAD3 TFRC TGFBR3 TGM2 TGM5 TIMMDC1 TIMP2 TINAGL1 TLE2 TM6SF1 TMCO4 TMED3 TMEFF1 TMEM139 TMEM229B TMEM65 TMEM8B TMEM9 TMEM98 TMSB10 TNC TNFAIP8 TNFRSF11A TNNT2 TP53I3 TPGS2 TRERF1 TRIM38 TRIM55 TRMT9B TSC22D2 TSC22D3 TSGA10IP TSPAN13 TSPAN3 TSPAN33 TSPEAR TSPO TTC7A TUBB6 TUFT1 TWSG1 TYRO3 UBE2J1 UCK2 UGT2B11 ULK2 UQCRFS1 VCAN VEGFA VOPP1 VPS26C VWA2 VWCE WASF1 WASF3 WFDC2 WFDC3 WIPF1 WNT5A WWC1 WWTR1 YPEL1 YPEL5 ZDHHC14 ZFAND5 ZMYND11 ZNF219 ZNF22 ZNF362 ZNF395 ZNF410 ZNF628 ZNF703
Column: mmc6.xlsx-up-_and_downregulated_genes-Day_6_SOX15-_-_upregulated_and_downregulated_genes_nearby_shared_FO_and_FC_regions_respectively_Related_to_Figure_6
Caption: double-strand break repair via homologous recombination-related genes were downregulated in SOX15−/− hPGCLCs (Figure 5F; **Table S5**)  Table S5. Day 6 SOX15−/− upregulated and downregulated genes near shared, FO and FC regions and GO analysis, related to Figure 5

Genes (450): A1BG ABCB1 ABCC4 ABLIM1 ABO ABTB2 ACOX2 ACP3 ADAM28 ADAMTS1 ADAMTS12 ADAMTS6 ADAMTS9 ADGRG6 ADIPOQ ADTRP AFAP1L2 AGPAT3 AGT ALDH1A1 AMFR AMN AMOTL1 AMPD2 ANKH ANKRD13B ANTXR2 APBA2 APBB1IP APLNR AQP1 ARAP2 ARHGAP21 ARHGAP6 ARL2BP ARL4C ARMH4 ARSB ASAH1 ASPH ATP6V1H ATXN7L3B B3GNT5 B4GALNT4 BCAT1 BDH2 BIRC3 BLVRA BMP4 BTG3 C10orf90 C12orf75 C1S C2orf72 C3orf70 CABCOCO1 CACNA1H CACNA2D3 CADM3 CALML5 CAMK2N1 CAPZA2 CASP6 CAST CCBE1 CD164 CD24 CD99L2 CDC42EP3 CDK14 CDK6 CFTR CGNL1 CHST1 CHSY3 CITED2 CLIC5 CMTM8 CNTN1 CNTN6 COL12A1 COL1A2 COL21A1 COL22A1 COL26A1 COL6A1 COTL1 CRACD CRTC3 CSF1 CSRP2 CSTPP1 CTNND2 CUL9 CYBRD1 CYTH3 DAB2 DACH1 DACT1 DDAH1 DDR2 DENND1A DES DLGAP1 DNAJC1 DNAJC6 DOCK7 DOK5 DOK6 DSC3 DUSP6 DYNC1I1 DZIP1L EBPL EFHD2 EFNB1 EFNB2 EGF EGFL7 EGR2 EHD3 EIF1B ELAPOR2 ELFN1 ELSPBP1 ENPP2 EPB41L1 EPB41L3 EPS8 ESD ETS1 EVL EXT2 F13A1 FAM184B FBLN5 FBN2 FBXL7 FGF1 FGF19 FGFR2 FILIP1L FJX1 FLRT2 FMN2 FOXP2 FPGS FREM2 FRMD4B FST FSTL5 FZD7 GABRA2 GALNT1 GALNT13 GAREM2 GAS7 GBP2 GBP4 GCH1 GDF6 GEM GFRA2 GFRA3 GHR GJA1 GLIS3 GLS GLT1D1 GLTP GNAI1 GPM6A GPM6B GPR137B GPR161 GSDME GTF2IRD1 HAAO HAPLN1 HDAC9 HDDC2 HEG1 HENMT1 HS3ST3A1 HTATIP2 HTRA1 HUNK IFFO2 IGFBP2 IGFBPL1 IL1R1 IL1RAPL1 IRAG1 ITPR1 JAK1 JPH1 JPH3 KALRN KANK1 KCMF1 KCNG1 KCNK1 KCNMA1 KCNQ5 KCTD16 KDR KIF13B KIFAP3 KLF5 KLHL29 L3MBTL3 LAMA1 LAMB1 LAMC2 LARGE1 LEPROT LIMCH1 LNPK LNX1 LONP2 LOX LOXL4 LRAT LRFN4 LRRC32 LRRN1 LRRN3 LYPD6B MAB21L2 MAGI3 MANBA MARCHF5 MCHR1 MEIS2 MERTK MFGE8 MGMT MGP MGST2 MID1 MMP17 MPDZ MPHOSPH8 MPLKIP MSRB2 MSRB3 MXI1 MYL1 MYL12B MYLIP NAA60 NAV2 NCKAP5 NEDD9 NEFM NKD1 NLGN1 NPNT NR2F2 NRIP1 NRP1 NRP2 NSMCE3 NUAK1 OC90 OCIAD2 ONECUT1 OSBPL10 OSBPL1A OTOGL OTX2 OXT PAPPA PARD3B PARVA PCDH19 PCDH7 PCDHGC3 PCGF5 PCOLCE2 PCSK6 PDE10A PDE11A PDE4A PDGFRA PDIA5 PDK4 PDZRN4 PELI2 PGBD5 PID1 PITPNM2 PITX2 PKHD1L1 PLCB4 PLEKHG5 PMFBP1 PNRC1 PON2 POSTN POU4F1 PPIC PPME1 PRAG1 PREX1 PRICKLE1 PROM2 PRR5 PTCH1 PTCH2 PTN PTPN13 PTPN20 PTPRF PXK QKI QRFPR QSOX1 RAB6B RAI14 RALBP1 RALY RAMP1 RAP1GAP RASSF10 RASSF8 RBFOX2 RBMS3 RELN RERE RFLNA RGS1 RGS2 RGS4 RHOBTB1 RIN3 RNF144B RNF152 ROBO1 ROR1 ROR2 RPL22L1 RSPO2 RUNX1 RYK SAMD4A SBK1 SDK1 SEL1L3 SEMA3C SEMA3E SERGEF SESN3 SETMAR SGMS1 SGMS2 SH3RF1 SHC2 SHOX2 SIMC1 SIPA1L1 SLC1A3 SLC22A17 SLC2A1 SLC2A4RG SLC39A8 SLC40A1 SLC9D1 SLK SLN SMAD4 SMAD7 SND1 SOCS6 SORBS2 SPCS3 SPHK1 SRC SRP14 SSBP3 SST ST3GAL4 STK39 STXBP6 SULF1 SYK SYNDIG1 SYNE1 SYNGR1 SYNPO TANC2 TBX20 TCF21 TCF4 TCF7L2 TDRP TEK TENM4 TET3 TFDP2 TLE1 TLL1 TM4SF1 TMCC1 TMEM117 TMEM178A TMEM200A TMEM263 TMEM47 TMEM64 TMPRSS13 TNFAIP3 TNFSF4 TNIK TP53BP2 TPD52L1 TRAF3 TRHDE TRPC4 TSHZ1 TSPAN11 TSPAN12 TSPAN5 TTC29 TTC7B TTC9 TTLL7 UBE2H UBL3 UGT2A3 UGT2B7 UNC5C USP3 USP6NL UST UTS2R VAPA VLDLR VPS37D VSTM5 WASL WLS WNT2 WNT7A YAP1 ZBTB7C ZFHX3 ZNF423 ZNF432 ZNF804B
Column: mmc6.xlsx-up-_and_downregulated_genes-Unnamed_1

Genes (99): ABCG1 ADAM10 AHCYL1 AIF1L AMIGO2 ARF4 ARMC9 ARNT2 ASS1 ATOSA ATP6V0A4 AVPI1 BAG3 BAZ1A BCAS4 BMP2 CACNG7 CCDC149 CFAP69 CLMN COL8A2 COPRS CPXM1 CPZ CREG2 CXCL1 DCHS2 DENND2A DPY19L1 DPYSL4 EFNA1 EMP2 EN2 ENTPD3 EPAS1 ERRFI1 FDX1 GADL1 GALM GGH GOLT1A GZMK HSPG2 INPP4B IQCK IRF8 KCND3 KCNIP1 KCNMB4 LDLRAD4 LIFR LIX1 MAML3 MAN1A1 MARCKS MEIS3 MRGPRX1 MS4A6A MYOF NDN NPY5R NRARP NTN1 PAG1 PLEKHB1 POLR1D POMC PPIA PPL PTP4A2 PYDC1 RAB37 RNASEL S1PR1 SCOC SDC3 SERP1 SFXN1 SLC28A3 SLC30A1 SOX9 SP5 SV2C TBCA TBX3 TC2N TENT5A TIMP3 TLE3 TMEM243 TNFSF13B TRABD2B UBASH3B UPK3B USP43 VTCN1 VWF ZIC4 ZNF750
Column: mmc6.xlsx-up-_and_downregulated_genes-Unnamed_2

Genes (376): AARS2 ABCC2 ABHD11 ACSF3 ACTG2 ACTN1 ADD2 ADORA2B AIFM2 AKAP1 AKAP12 AKNA ALPG AMD1 AMMECR1 ANGEL2 ANGPTL4 ANKRD26 ANKRD65 ANP32A APOOL ARFGEF1 ARHGAP31 ARTN ASF1A ASIC1 ATAD2B ATL2 ATP10A ATP2A3 ATP6V1C1 ATP8B2 ATXN7L1 B3GNT4 B4GALNT2 B4GALT6 BRCA2 BRF2 BRWD1 BRWD3 C10orf95 C15orf62 C3orf18 C5orf34 CA13 CALM1 CAMK1D CASP10 CBFA2T3 CCDC17 CCDC33 CCDC66 CCDC86 CCPG1 CD101 CD81 CDC42EP4 CDCA7 CDHR1 CENPS CEP19 CEP192 CEP72 CFAP20DC CFLAR CHAC1 CHD1 CHDH CHEK1 CIP2A CLK4 CMTR2 CNR2 COL2A1 CPLX1 CPT1A CTNNA3 CTSC CYS1 DAXX DBF4B DDHD1 DDIT4 DDX31 DENND2D DENND3 DIXDC1 DMTF1 DNMT3L DOC2A DOCK11 DPF1 DUSP7 EEF2KMT EFEMP1 EIF4EBP2 EMID1 ENGASE EPHA10 EPHB6 ERCC4 ERI2 ERVW-1 ETV4 ETV5 FABP7 FADS3 FAM174B FAM184A FAM234B FAM43B FAM78A FAR1 FASTKD4 FBXO45 FGD4 FHDC1 FILIP1 FLT4 FNDC5 FRAT2 GABRQ GAL GALNT6 GIGYF1 GLIPR2 GMPPB GOLPH3L GPR3 GPRC5A GRM2 GSDMB GSTZ1 GTF2E1 HELLS HEXIM2 HHEX HIRIP3 HJURP HMGA1 HMGB3 HRK HSBP1L1 HSPA8 HUS1 HYCC2 IFI16 IFIT5 IFITM3 IGF2BP1 IGSF9B IL17RB IL18BP IL22RA1 IMPA1 IQSEC1 IRS4 JADE2 JMJD7-PLA2G4B JRK KATNAL1 KCNA2 KCNMB1 KIF15 KNTC1 L3MBTL1 LDHD LEFTY2 LETM1 LITAF LONRF3 LRP4 LRP8 LRRC19 LRRC38 LRRC55 MAGI1 MAS1 MEIOB METTL8 MEX3B MGA MIER3 MMP15 MMP24 MND1 MPI MRPL35 MRPS25 MTM1 MTSS1 MUC4 MYADM MYB MYBL1 MYBL2 MYSM1 N4BP2 NACAD NANOG NANOGP8 NAPEPLD NBPF12 NCKIPSD NEFH NEK4 NEXN NFAT5 NLRC5 NLRP12 NOPCHAP1 NPAT NRBP2 NRROS NSG1 NSMCE1 NUDT15 NUFIP2 OGDHL OLFM1 ORC2 OTUD4 PADI2 PANK3 PAQR6 PARP4 PARS2 PASK PCDH20 PCF11 PCP4L1 PCSK9 PDE2A PDPN PER2 PHLDA3 PIGG PIK3AP1 PIM2 PKD2 PLA2G4F PLAU PLCD4 PLSCR4 PNMA2 PNRC2 POLD3 PPP1R1B PPP1R3B PRDM15 PRELP PTPN14 R3HDM1 RAD52 RAD54L RANBP2 RAP1GAP2 RASGEF1A RCBTB1 REEP6 REV3L RLIM RMI2 RNF157 RPS6KL1 RRM2B RTEL1 RTL10 RYR1 S100Z SALL4 SDR16C5 SDR42E1 SEH1L SEMA4A SERPINB9 SIRT1 SLC25A12 SLC29A1 SLC35F6 SLC43A1 SLC4A11 SLC6A6 SLC7A1 SMG1 SMIM43 SNIP1 SNRNP48 SNX2 SOWAHD SOX15 SPATA31E1 SPATA6 SRSF10 SS18L1 SUCLA2 SYCP3 SYT14 SYTL4 SZT2 TAF1 TAF13 TANC1 TAOK2 TAS2R5 TBC1D31 TBK1 TBL1X TBL1Y TEP1 THAP6 TIMCC TMEM18 TMEM181 TMEM63A TMT1A TNS3 TP53 TRAM2 TROAP TRPV6 TSSK4 TTC39B TUBE1 TUNAR TXLNG TYSND1 UBE2I UNC119 UQCRH USP32 USP36 UTP23 UTP25 UVSSA VAV1 VRTN VSX2 WDPCP WDR27 WDR4 WDR5 WDR89 WRAP73 XRCC3 ZAN ZBED5 ZBTB45 ZBTB7A ZBTB8B ZCCHC4 ZKSCAN7 ZMAT1 ZNF121 ZNF195 ZNF2 ZNF28 ZNF280C ZNF318 ZNF397 ZNF451 ZNF483 ZNF500 ZNF562 ZNF578 ZNF616 ZNF629 ZNF649 ZNF66 ZNF667 ZNF678 ZNF75D ZNF92 ZNF93 ZSCAN30 ZSWIM1
Column: mmc6.xlsx-up-_and_downregulated_genes-Unnamed_4

Genes (257): ABCC12 ABHD12B ABRAXAS1 ACOT11 ACVR1 ADAMTS14 ADGRV1 AGAP5 AGL ALG10 APBB2 AR ARHGAP36 ARHGEF26 ARRB1 ATG2B ATP11C BARD1 BCOR BEND3 BLTP3A BOD1L1 BRIP1 BTAF1 C16orf54 C21orf91 CACHD1 CALB1 CAPN5 CC2D2A CD38 CD83 CDC7 CDH23 CENPA CEP83 CFAP95 CHST2 CMYA5 CNMD CREBL2 CRYBG3 CTH CXCR4 DCP2 DDX11 DMRTA1 DMRTA2 DNAH11 DOCK3 DOCK4 DTWD2 DZANK1 EDA2R EEIG2 EGFR EMB ENPP5 EOGT EPB41L2 ERCC6 ERCC6L ERICH1 ESCO1 FADD FAM124B FAM241A FAN1 FAR2 FBP1 FGD6 FGF13 FGFBP3 FHIP1A FIGNL1 FOXI3 FOXN2 FRMPD3 FZD10 FZD5 GABRA6 GABRP GAS1 GFRA1 GINS1 GNPTAB GPAM GRK3 HAUS7 HECW2 HHLA1 HLF HOMER2 HYCC1 HYI IBA57 ICA1 IGSF1 INO80D IPMK IRF4 ITGA9 IVD KCNB1 KCNC4 KLF8 KLHL42 KMT2A L1TD1 LARP1B LDHB LDLRAP1 LONRF1 LRIG1 LRP6 LRRTM1 LUC7L3 MAN1C1 MB21D2 MDM4 MDN1 METTL16 MFAP3L MFSD8 MSC MSH2 MST1R MTCL1 MTERF1 MYL9 MYO10 N4BP3 NAA16 NALF2 NANOS1 NBPF20 NCAPG NEDD4 NFKB2 NR5A1 NR6A1 NRK OCLN OLFML3 OTULIN OXTR PARP15 PARPBP PCDH1 PCMTD1 PDE5A PDP2 PEG10 PGM2 PHC1 PHIP PLA2R1 PLCE1 PLCXD1 PLS3 PMAIP1 PNPT1 POLH PPARGC1B PPAT PPP2R1B PRDM1 PRRG1 PRUNE2 PTBP2 PTPN3 PTPN4 PVRIG QSER1 QTRT2 RAPH1 RASSF3 RBAK RBM19 RCBTB2 REST RIF1 RNF125 RPAP2 RPRD1A SDK2 SFN SFXN5 SH3D19 SIAH3 SKIL SLC16A2 SLC16A9 SLC18A2 SLC25A36 SLC35B4 SLC45A4 SLC5A7 SLC60A2 SLC6A7 SMARCAD1 SMC6 SNAPC3 SNX27 SOSTDC1 SOX4 SPATA6L SPIN4 SSUH2 ST8SIA5 STARD8 STK32B TAB3 TACR1 TBC1D23 TBX22 TENT5B TET1 TET2 TFCP2L1 THAP5 THBS2 THY1 TMEFF2 TMEM131 TMEM144 TPD52 TRANK1 TRIM2 TRIM61 TRIM71 TRPV1 TRPV3 TSPAN7 TTYH1 UCP2 UHRF2 ULK4 USP28 USP9Y VASH1 VASH2 VAV2 VSIG10 WDR44 WNT3 XPO1 YEATS4 ZBTB10 ZC3H12C ZFP42 ZNF202 ZNF292 ZNF638 ZNF675 ZNF770 ZSWIM3
Column: mmc6.xlsx-up-_and_downregulated_genes-Unnamed_5

Genes (61): ADAT1 ASPM ATAD3B ATM C2CD5 CLOCK DAAM1 DISC1 DNA2 EFCAB13 FAAH G2E3 GPLD1 HLA-DOA HORMAD1 HRH2 INCENP ITGAX KCTD7 KDM7A KLHL3 LMO2 LSM11 MMS22L MTAP MYRIP NABP1 PABPC5 PAPOLG PCCA PLCH1 PLEKHA1 POLQ PRPS1 PTCD2 RAPGEF5 RBM46 RCC2 RNF213 RSPRY1 SACK1G SCN1A SENP2 SFMBT1 SFRP2 SGO1 SHISA3 SHPRH SLC52A1 SMCHD1 SPAG1 SPATA18 SUSD2 TMEM131L TPCN2 UBN2 UGCG WDHD1 ZNF486 ZNF518A ZRANB3
Column: mmc6.xlsx-up-_and_downregulated_genes-Unnamed_6

Genes (590): ABHD16A ABHD2 ABL1 ABLIM1 ACER3 ACKR3 ACO1 ACOT7 ACSS2 ADAM10 ADAM19 ADAMTS10 ADAMTS18 ADAMTS7 ADAMTS9 ADCY5 ADGRG6 ADGRL2 ADORA1 ADTRP AGPAT3 AKR1C1 ALPK3 AMOT ANGPTL2 ANK3 ANKMY2 ANKRD13B ANKRD50 ANP32E ANXA4 ANXA5 APLNR ARHGAP21 ARHGEF10L ARHGEF19 ARL2BP ARL6IP6 ARMC9 ARSA ART5 ASMTL ASS1 ATF3 ATOSA ATP2B1 ATP2B4 ATP6V0A4 ATP6V1G1 ATP7B ATXN7L3B AUTS2 AVPI1 AZIN2 B4GALNT4 BAG3 BAMBI BARX1 BASP1 BCAT1 BICRA BZW2 C1orf198 C6orf132 CA14 CA5B CACNA2D3 CACNG4 CACNG7 CADM1 CADM2 CADM3 CALB2 CAMSAP1 CCDC149 CCDC171 CCDC92 CCN2 CCN4 CCND3 CCNG2 CCNI CD200 CD82 CD99L2 CDC42 CDK1 CDK14 CDR2 CEMIP2 CERS5 CFAP36 CGNL1 CHST1 CHSY1 CITED2 CITED4 CLIP4 CNIH3 CNKSR3 CNTN1 CNTN4 COL22A1 COL4A1 COL4A2 COL5A1 COLGALT1 COMMD9 CPEB4 CRADD CREG1 CREG2 CSGALNACT1 CTIF CTNNA1 CTNNBIP1 CTNND2 CTSB CTSL CTSV CUEDC1 CYB5R1 CYB5R2 CYBRD1 CYP1A1 CYP2R1 DAD1 DAPK2 DAZAP2 DEPTOR DKK1 DKK3 DLGAP4 DNAH10 DNAJB1 DNAJC1 DNASE1L3 DPYSL3 DPYSL4 DSE DTX4 DUSP1 DUSP12 DYRK1B DZIP1L EBF4 EBPL EEPD1 EFHD2 EHD1 EHD2 EIF1B ELFN1 EMP2 ENPP2 EPB41L1 EPB41L5 EPCAM EPHA7 EPHB1 ESD ETS1 ETV1 EVA1A EVI5L EVL EXT1 FAH FAM107B FAM110A FAM162B FAM3C FAM89A FBLN1 FGFR1 FGFR2 FILIP1L FLRT2 FLYWCH2 FOS FOXO6 FSCN1 FSTL3 FSTL5 FZD1 FZD2 GADD45A GADD45G GADL1 GALNT12 GALNT18 GALNT5 GAS7 GATA4 GCH1 GDE1 GJA1 GLCE GLI3 GLO1 GLS GLT1D1 GLUL GM2A GOLM2 GOLT1A GPC4 GPM6B GPR157 GPR161 GPX7 GRB2 GREB1L GREM2 GRHL3 GSN GSTA2 GSTA3 H2AC19 H2AC25 HAPLN1 HCK HDAC9 HDLBP HEBP2 HEG1 HNF1B HNRNPA0 HOMER3 HPN HSD11B2 HSPA1B HSPA2 HSPA6 HTATIP2 ID3 IER2 IER5L IFT57 IGBP1 IL10RA IL10RB IL13RA1 INHBB IRAG1 IRF6 ITGB4 JCAD JUN KALRN KANK1 KCMF1 KCNG1 KCNK12 KCNMA1 KCNN2 KDM6B KDR KHDRBS1 KIF21B KIFAP3 KIFC3 KLRB1 KRT8 L3HYPDH LAMA4 LAMC2 LEPROT LGR6 LIMCH1 LLGL2 LMBR1L LMBRD1 LMNA LNX1 LRAT LRP3 LRRC70 LRRN3 LTBP4 LTBR LYN LYPD6B MAFB MAGED1 MAGI3 MAML3 MAP3K11 MAPK4 MBD2 MBNL2 MCF2L MDGA2 MED12 MED19 MEIS2 MEIS3 MERTK MGST3 MICAL2 MMD MORC4 MORF4L2 MPZL1 MRAP2 MRGPRX1 MRPS6 MRTFA MS4A6A MSI1 MYH10 MYL12A MYL12B MYLIP MYLK3 MYO5B MYOF N4BP2L1 NAB1 NAV2 NCOA4 NEDD4L NEDD9 NEK6 NET1 NEU1 NF2 NHSL2 NIBAN2 NKAIN1 NMNAT2 NPC2 NRIP1 NRP1 NRP2 NUAK1 NUAK2 OAT OBI1 OC90 OCA2 OLFM3 OLFML2A ONECUT1 ORAI2 OS9 OTP OVOL2 P3H4 PACS1 PALLD PALM2AKAP2 PAM PAMR1 PAPPA PAPSS2 PAQR8 PARVB PAWR PCDH17 PCDHAC2 PCLAF PCOLCE2 PDE4A PDE4B PDGFB PDGFRA PDIA5 PDZD8 PEA15 PFKFB4 PGK1 PGM2L1 PHACTR1 PHACTR2 PITX2 PKDCC PKN1 PKP1 PLA2G2A PLAUR PLCB4 PLEKHB1 PLEKHG5 PLEKHG6 PLPP3 PLTP PLXNA4 PMFBP1 PMM1 PNPLA8 PNRC1 PODXL PODXL2 POLR1D POMC POSTN PPARG PPFIBP2 PPP1R15A PRCP PRICKLE1 PRKD1 PRPH PRTG PSD4 PSPC1 PSTPIP2 PTPRU PTX3 PXDC1 QPCT RAB37 RAB4B RABGAP1 RAD23B RALBP1 RALY RAP1GAP RBCK1 RBFOX1 RBFOX2 RCAN3 RCN2 RELN RGS2 RGS5 RGS6 RHBG RHOB RHOBTB3 RNASE1 RNF144B RPIA RPL37A RRAGB RRAS RRBP1 RSU1 RTL8C RTN4 RUNX1 RUNX1T1 S100A11 SCARA3 SCMH1 SCOC SCP2 SCUBE3 SDCBP2 SEC24D SELENOK SEMA3C SEMA3E SEMA4F SEPTIN7 SERF2 SERTAD2 SESN3 SETD7 SETMAR SGCG SH3BP5 SHF SHISAL2B SHROOM4 SIPA1L1 SLC22A23 SLC25A4 SLC2A1 SLC2A8 SLC30A1 SLC34A2 SLC35C1 SLC35E4 SLC41A3 SLC47A1 SLCO2A1 SLFN5 SMAD4 SMAD7 SMARCA2 SMDT1 SMIM32 SND1 SOAT1 SORBS2 SORD SORT1 SOX11 SOX13 SOX5 SOX9 SPARC SPATS2L SPHK2 SPTLC3 SRP14 ST3GAL4 ST3GAL6 ST7 ST8SIA2 STARD13 STARD3NL STK10 STX5 STXBP6 SULF1 SYNDIG1 SYNE1 TAGLN2 TBC1D9 TBCA TBX3 TC2N TCAF1 TCF4 TCF7L1 TCF7L2 TCTN3 TEK TFRC TGFBRAP1 TGM2 THBD TINAGL1 TLE2 TM2D2 TMCC1 TMEM132E TMEM178A TMEM229B TMEM243 TMEM59 TMEM63C TMEM64 TMEM98 TMTC2 TNFAIP8 TNFRSF11A TNFRSF19 TP53BP2 TP53I3 TPGS1 TPGS2 TRABD2B TRAFD1 TRERF1 TRIM5 TRMT9B TSC22D3 TSGA10IP TSPAN12 TSPAN13 TSPAN3 TSPEAR TTC29 TUBA1A TUBB2A TUFT1 TXNIP UBE2H UBL3 UNC13C UST UTS2R VAPA VCAN VGLL4 VOPP1 VPS26C VPS35 VSTM5 VWC2 VWF WASF1 WASF3 WIPI1 WNT2 WNT7A XPNPEP1 YPEL5 ZCCHC12 ZFAND3 ZIC4 ZNF219 ZNF22 ZNF362 ZNF395 ZNF423
Column: mmc7.xlsx-DEGs-SOX15_peaks-Day_6_SOX15-_-_upregulated_and_downregulated_genes_nearby_SOX15_CUT_Tag_top_10k_peaks_Related_to_Figure6
Caption: the downregulated genes were enriched for the DNA repair and pluripotency-related terms (Figure 6G; **Table S6**)  Table S6. Day 6 SOX15−/− upregulated and downregulated genes near SOX15 CUT&Tag top 10k peaks or SOX15 peaks including predicted OCT4:SOX15 binding sites and GO analysis, related to Figures 6 and 7

Genes (410): AASDH ABCB8 ACOT11 ACP6 AEN AGL AIFM2 AKAP1 AKAP10 AKNA ALPG AMD1 ANKRD35 APC APOOL AQP3 AR ARHGAP31 ASF1A ASIC1 ASXL2 ATAD3B ATG2B ATM ATP11C ATXN7L1 BEND3 BRWD3 BTBD8 C10orf95 C2CD5 C3orf18 C6orf62 CA13 CAAP1 CACHD1 CALM1 CASP8AP2 CATSPERG CBLB CCDC127 CCDC33 CCDC66 CCPG1 CD101 CDC42EP4 CDC6 CDCA3 CDPF1 CENPA CEP97 CERT1 CFAP20DC CHD1 CHEK1 CHST2 CIMAP3 CLDN19 CMTR2 CNMD COL2A1 CPAP CTH CTNNA3 CTSC CXCR4 CYP2S1 DAAM1 DCAF17 DCLK1 DDHD1 DDIT4 DDX17 DGCR8 DHX34 DISC1 DIXDC1 DMD DNAJB5 DOCK11 DOCK4 DTL DUSP7 E2F7 EEF2KMT EEIG2 EFCAB13 ELAVL2 EMID1 ENGASE EPB41L2 ERCC4 ERICH1 ETV4 ETV5 FAAH FABP7 FAM124B FAM13A FAM174B FAM234B FANCA FAR1 FASTKD1 FASTKD4 FGD4 FGFR3 FILIP1 FNBP4 FNDC5 FOXI3 FOXN2 FZD5 GABRQ GAS1 GCA GCNT1 GINS1 GNPTAB GOLPH3L GPR3 GPRC5A GSTZ1 HASPIN HEATR5A HEXIM2 HHLA1 HLA-DOA HMGB3 HNRNPH1 HRH2 HSBP1L1 HSPA8 HUS1 HYCC1 HYCC2 HYOU1 IFI16 IFITM3 IFT27 IGF2BP1 IL17RD IMPA1 INO80D ITGAX ITLN2 KAT6B KATNAL1 KCTD7 KDM7A KLHL3 KNTC1 L1TD1 LARP4 LDHB LHX6 LIN28A LITAF LONRF3 LRP4 LRRC55 MAGEL2 MAGI1 MAK16 MAP3K14 MAPK7 MDC1 MDN1 METTL16 MGA MMS22L MPZ MSC MSL2 MTAP MTCL1 MUC4 MUS81 MYADM MYB MYBL1 MYL3 MYO1G MYO5C MYSM1 MZF1 NABP1 NACAD NALF2 NANOG NBPF12 NCALD NDST2 NEMP1 NFIB NKTR NLRP12 NOL6 NR6A1 NUDT15 NUFIP2 ODR4 OTUD6B PACSIN3 PADI2 PAIP2B PANK3 PAPOLG PARS2 PCDH1 PCF11 PCP4L1 PEG10 PER2 PHF13 PHLDA3 PIAS3 PIK3R1 PIM2 PLAAT5 PLAU PLK4 PLSCR4 PMAIP1 POLM POLR2D PPAT PPP1R3B PPP2R1B PRDM1 PRDM10 PRDM14 PRELP PRIM1 PRPS1 PRUNE2 PSAT1 PSORS1C2 PTCD2 PTPN3 PTPN4 R3HDM1 RAB8A RAD52 RAD54L RANBP2 RAP1GAP2 RAPGEF5 RASGEF1A RASSF3 RBM19 RCBTB2 RCC2 REST RIF1 RMI1 RMND5B RNF125 RNF44 RPL39L RPSA RRM2B RRP12 RTL10 SALL4 SCN1A SDK2 SEH1L SENP2 SERPINB9 SFMBT1 SFRP2 SH3D19 SHISA3 SHROOM2 SIRT1 SLC18A2 SLC25A36 SLC27A3 SLC35F6 SLC36A4 SLC60A2 SLC6A6 SLCO4C1 SMARCAD1 SMIM43 SNAPC3 SNRNP48 SOWAHD SOX15 SP4 SPATA6 SPRYD4 SRSF10 SSUH2 SUCLA2 SYN3 SYNE2 SYTL1 TACR1 TAF1 TAF13 TAF5 TAOK2 TBC1D23 TBC1D31 TBL1X TCF19 TDRKH TENT5B TET1 THAP5 THBS2 TICRR TIMCC TLDC2 TMEM106B TMEM131 TMEM131L TMEM144 TMEM170A TMEM18 TMEM181 TMEM43 TMEM63A TNS3 TOMM40L TPD52 TRAM2 TRANK1 TRIM2 TRIM28 TRIM71 TRNP1 TRPV3 TTC39B TUNAR TXLNG TYSND1 UGCG ULK4 UNC119 UQCRH USP28 USP32 USP36 UTP25 UVSSA VAMP1 VASH2 VCPIP1 VPS13A WDPCP WDR27 WDR62 WDR81 WDR89 WNT2B WNT3 WSCD1 XPO1 XRCC2 XRCC3 ZBTB37 ZBTB45 ZBTB8B ZC3H12C ZCCHC8 ZFP41 ZFP69B ZIK1 ZKSCAN5 ZMAT1 ZNF140 ZNF141 ZNF157 ZNF195 ZNF202 ZNF217 ZNF254 ZNF292 ZNF318 ZNF33B ZNF397 ZNF430 ZNF451 ZNF486 ZNF490 ZNF500 ZNF525 ZNF557 ZNF558 ZNF566 ZNF578 ZNF587 ZNF587B ZNF629 ZNF649 ZNF675 ZNF678 ZNF687 ZNF7 ZNF724 ZNF749 ZNF84 ZNF845 ZNF85 ZRANB3 ZSCAN10 ZSCAN12
Column: mmc7.xlsx-DEGs-SOX15_peaks-Unnamed_2

Genes (121): ABCG1 ACO1 ADAMTS17 ADAMTS9 ADCY8 AKR1B15 ANGPTL2 ARL6IP6 ATP6V1G1 CADM1 CASP6 CCDC171 CCDC92 CDH8 CGNL1 CNIH3 CNTN5 CNTN6 COLEC12 CPQ CYBRD1 DCLK2 DCN DUSP12 EEPD1 EFHD2 FAM107B FBN2 FHL5 FLRT2 FSTL1 FZD1 GALNT1 GALNT13 GALNT17 GDNF GLB1 GREB1L GSN GSTA3 GSTM3 HACE1 HAPLN1 HERPUD2 HS6ST2 HSPB8 IGFBPL1 IL13RA1 INHBB KCNIP1 KCNK12 KCNQ3 KLF5 KLHL29 LAMA2 LIMCH1 LPL LRFN5 MDGA2 MFGE8 MICAL2 MPLKIP MRGPRX1 MRTFA MSRB3 MT1E MYLIP NAV2 NCAM1 NCK2 NTRK2 OTP PCDH19 PCDH7 PCOLCE2 PDZRN4 PFDN1 PGBD5 PLA2G2A PLPP3 PRCP PRKACB PRKD1 RAI14 RASEF RBFOX1 RFLNA RIN3 RUNX1T1 SACK1B SEMA3E SEMA6D SERINC1 SERPINE2 SFXN1 SHB SLC22A23 SLIT3 SMAD4 SOX5 SPATA31H1 ST8SIA2 STARD13 STK10 STMN2 SULF1 TBCA TCF4 TCF7L1 TENT5A TMEM117 TMEM98 TNFRSF19 TSPAN12 TSPAN3 TUSC1 UST VAPA VGLL3 WASF3 ZNF804B
Column: mmc7.xlsx-DEGs-OCT4SOX15_motis-Day_6_SOX15-_-_upregulated_and_downregulated_genes_nearby_predicted_OCT4_SOX15_motif_sites_Shared_group_Related_to_Figure7

Genes (59): ABCC2 ADORA2B ALPG AR ATXN7L1 BMP2K BRWD3 CA13 CAAP1 CD83 CERT1 EMB EMID1 ERCC4 FAM174B FAM241A FGF13 GAS1 GCNT1 HHEX HYCC1 IFITM3 IL22RA1 IRF4 KATNAL1 KMT2A KNTC1 LARP1B MDN1 MGAT4C MYB NALF2 NANOG NCALD NFIB NTM PLSCR4 PRDM1 PRDM14 PTBP2 PTPRG RAPGEF5 RCC2 REST RRM2B SCN1A SNX2 TET2 TMEM181 TSPAN18 UGCG USP28 USP36 ZBTB45 ZBTB8B ZMAT1 ZNF578 ZNF649 ZNF66
Column: mmc7.xlsx-DEGs-OCT4SOX15_motis-Unnamed_2

Genes (161): AACS AATF ADGRL2 ANK1 ASPNAT ATF5 ATP5MF-PTCD1 BHLHE41 BTBD17 CACNG8 CARMIL2 CBX7 CCKBR CCN2 CD24 CD69 CDKN1B CDYL2 CERS1 CHCHD2 CHGA CHORDC1 CLDN4 CLIP2 CREB3L4 CRYBG1 CTDSPL DCN DERL3 DHX32 DKK2 DNASE2 DNPH1 DPPA3 ECHDC3 EDIL3 ELAPOR2 EMC10 EMX1 ENY2 EPS8L1 FABP4 FAM168A FBXL16 FGD5 FMC1-LUC7L2 GCAT GLB1L3 GLS2 GMNC GNAL GPC6 GRK6 H1-10 H6PD HAS3 HESX1 HPGD HTR1F IFRD1 ISG15 KCNIP1 KRI1 LETMD1 LGSN LRAT LRRC58 LRRC70 LTBP4 LTV1 MAGEH1 MARCHF8 MDH1 MEA1 MEST MMP24 MPDU1 MSANTD3-TMEFF1 MTF2 MUC6 MXI1 MYO18B MYO1C NACC2 NECAB1 NSMCE1 NSUN7 NXF1 PALM PCDHB5 PDGFB PDGFRB PHF3 PHLDA1 PHLDB2 PIK3CD PIM3 PKIB PKP2 PLAAT3 PLCB1 POLR1G PPP1R17 PRKG1 PRODH PRPF38B PRR16 PSMD14 PYCARD QNG1 RAB17 RDH13 RGS5 RHOBTB3 RPS10-NUDT3 RRM2B SCD SCRN1 SDR42E1 SEMA3C SERPINB9 SFT2D3 SLAIN2 SLC2A12 SLC7A5 SMIM14 SMOC2 SNX30 SORBS3 SOX15 SOX3 SRRT SRSF11 STON1 STXBP6 SYNPO TEK TJP3 TMEM64 TNRC18 TPM2 TRIM61 TUBB UAP1L1 UBE2T UGT2B15 ULK2 USP9X VLDLR ZACN ZDHHC22 ZDHHC6 ZNF132 ZNF354C ZNF430 ZNF486 ZNF516 ZNF528 ZNF558 ZNF853 ZNF880
Column: mmc4.xlsx-hESC-DEGs_between_SOX15_KO_hESCs_and_WT_hESCs_cells_padj_0_05_Log2FoldChange_0_5_SOX15_KO_WT_or_Log2FoldChange_-0_5_SOX15_KO_WT
Caption: the number of differentially expressed genes (DEGs) increased from day 2 onward (Figure 4B; **Table S3**)  Table S3. Differentially expressed genes between SOX15 KO cells and WT cells and GO analysis of genes upregulated/downregulated in SOX15 KO EpCAM+/INTEGRINα6+ compared with WT EpCAM+/INTEGRINα6+ at day 6, related to Figure 4

Paper: PMC8185471 (part 1 of 4)
